Paper: PMC10053618 (part 7 of 10)
Gene lists read by software from the paper's tables and supplementary files (Rummagene). Names were converted to human gene symbols, whatever the organism studied; row order is not kept.

Column: 13073_2023_1169_MOESM3_ESM.xlsx-Table_S26-Unnamed_4
Genes (2449): AAAS, AADAT, AAK1, AARS2, AASDH, ABCA7, ABCB11, ABCB9, ABCE1, ABCG2, ABHD17A, ABHD17B, ABRA, ABRAXAS2, ABTB3, ACADVL, ACAN, ACAP1, ACAP2, ACAP3, ACBD3, ACBD4, ACIN1, ACLY, ACO2, ACSF3, ACTA1, ACTC1, ACTG1, ACTMAP, ACTN2, ACTR10, ACTR2, ACTRT3, ACVR2A, ADA, ADAM17, ADAMTS13, ADAMTS14, ADAP2, ADAT3, ADCK1, ADCY2, ADGRE3, ADGRL1, ADGRL3, ADK, ADPRH, ADRA1A, ADRA2A, ADRM1, ADSS1, ADTRP, AFG2A, AFMID, AGAP3, AGBL1, AGGF1, AGO2, AGPAT2, AGPAT5, AGPS, AJM1, AK4, AK9, AKAP8, AKAP9, AKT2, AKT3, AKTIP, ALAD, ALDH18A1, ALDH3A2, ALOX15, ALPK3, ALPL, ALS2, AMBRA1, AMD1, AMDHD2, AMER2, AMIGO2, AMMECR1L, AMPD1, AMPH, AMY2B, AMZ2, ANAPC1, ANAPC2, ANAPC7, ANGEL2, ANKEF1, ANKIB1, ANKRD11, ANKRD12, ANKRD2, ANKRD33B, ANKRD36, ANKRD36C, ANKRD46, ANKRD54, ANKRD9, ANKS1B, ANKUB1, ANLN, ANO8, ANP32A, ANTKMT, ANXA11, AOX1, AP1G1, AP1M2, AP1S3, AP3D1, AP5S1, APBA1, APBA2, APBA3, APCDD1L, APEX1, APH1B, APLF, APOBEC2, APPBP2, APPL1, APPL2, AQP7B, AQR, ARCN1, AREL1, ARF6, ARFGAP3, ARGLU1, ARHGAP12, ARHGAP24, ARHGAP26, ARHGAP32, ARHGEF1, ARHGEF18, ARHGEF40, ARID2, ARID3A, ARID5B, ARIH1, ARL2BP, ARL4C, ARL6IP1, ARMC8, ARMH3, ARNT, ARNT2, ARPP19, ARPP21, ARRDC2, ARRDC5, ARSA, ARSG, ASB10, ASB15, ASB5, ASB7, ASCC1, ASF1A, ASIC3, ASL, ASPRV1, ASPSCR1, ATAD2B, ATAD3A, ATF1, ATF2, ATF4, ATF6B, ATF7IP, ATF7IP2, ATG10, ATG14, ATG4D, ATL1, ATL2, ATL3, ATM, ATN1, ATP1A2, ATP2A1, ATP2A3, ATP5F1B, ATP5F1D, ATP6V0A2, ATP6V1B2, ATP9B, ATXN10, ATXN2, ATXN3, ATXN7L3B, AUH, AVIL, AVL9, AVPI1, AZIN1, B3GALNT1, B3GALT9, B3GAT3, B3GNT5, B4GALNT2, B4GALT6, BACH1, BAG5, BAIAP2L2, BARD1, BASP1, BAX, BBLN, BBS9, BCAS3, BCAS4, BCDIN3D, BCHE, BCKDHA, BCKDK, BCL2L2, BCR, BEAN1, BEST1, BEST3, BFAR, BICD2, BIN1, BIRC6, BLCAP, BLM, BLOC1S1, BLZF1, BMP2, BMP3, BMPR1A, BNC1, BNC2, BNIP2, BNIPL, BOD1L1, BOLA2, BOP1, BRAF, BRAT1, BRD7, BRPF3, BRWD1, BSDC1, BTBD10, BTBD2, BTBD6, BTBD7, BTBD9, BTC, BTN3A1, BTRC, BUD23, BZW1, BZW2, C10orf71, C11orf68, C12orf43, C19orf25, C19orf53, C1QTNF1, C1QTNF9, C1orf74, C20orf96, C2orf42, C3orf70, C4orf33, C4orf54, C5, C5orf22, CA11, CAB39L, CABLES2, CABP1, CACNA1A, CACNA1S, CACNA2D1, CACNA2D3, CACNB3, CACNG1, CACNG6, CACTIN, CADPS, CALCOCO1, CAMK2A, CAMK2B, CAMK2D, CAMK4, CAMTA1, CAMTA2, CANX, CAP2, CAPN15, CAPN3, CAPS, CAPZA2, CARF, CASP10, CASP3, CASP5, CASP7, CASQ1, CATSPERB, CAVIN4, CBFA2T3, CBFB, CBLL1, CBLN4, CBX5, CBX6, CBX7, CC2D1A, CCBE1, CCDC102A, CCDC106, CCDC112, CCDC117, CCDC124, CCDC125, CCDC137, CCDC152, CCDC157, CCDC192, CCDC28A, CCDC3, CCDC62, CCDC66, CCDC7, CCDC71, CCDC85A, CCDC86, CCL28, CCND1, CCNL1, CCNT1, CCNY, CCRL2, CCSAP, CCSER1, CD101, CD109, CD1A, CD1D, CD200R1, CD207, CD226, CD320, CD38, CD44, CD6, CD9, CDC14A, CDC26, CDC27, CDC37, CDC37L1, CDC42, CDC42SE2, CDC73, CDH12, CDH23, CDH4, CDK10, CDK13, CDK14, CDK17, CDK18, CDK2AP2, CDK5RAP3, CDKAL1, CDR2L, CDV3, CDYL, CEBPD, CEBPG, CEBPZOS, CECR2, CENPH, CENPV, CEP131, CEP192, CEP85, CEP85L, CERS2, CES4A, CFAP161, CFAP298, CFAP97, CGAS, CGGBP1, CHAF1A, CHAMP1, CHCHD10, CHCHD3, CHD3, CHD6, CHD9, CHERP, CHKB, CHN1, CIAO1, CIC, CIDEB, CILP, CIROZ, CIRSR, CISH, CIZ1, CKM, CLASP1, CLASRP, CLBA1, CLC, CLDND1, CLEC18A, CLEC2L, CLEC4D, CLEC4F, CLGN, CLHC1, CLIC6, CLIP4, CLNS1A, CLP1, CLPP, CLPTM1, CLTB, CLUH, CLYBL, CMTR2, CMYA5, CNOT1, CNOT3, CNOT4, CNOT6L, CNOT7, CNOT9, CNTNAP2, CNTROB, COA8, COASY, COBL, COCH, COG5, COG8, COL4A3, COL4A4, COL8A1, COLGALT1, COP1, COPE, COPS3, COPS5, COPS7A, COQ4, COQ8A, COQ9, CORIN, COX18, COX6A2, COX7A1, CPAMD8, CPD, CPEB4, CPNE3, CPSF1, CPSF6, CPXM1, CRACR2B, CRBN, CREB1, CRELD2, CRKL, CRLF3, CRTC1, CRTC2, CRY2, CRYBG3, CRYZL1, CSE1L, CSKMT, CSNK1E, CSNK1G2, CSRNP1, CSRP1, CSRP2, CSRP3, CSTA, CSTF1, CSTF3, CTBP1, CTDP1, CTDSPL, CTDSPL2, CTIF, CTU2, CUEDC2, CUTC, CUX1, CWF19L1, CX3CR1, CXCL14, CXXC1, CYP1A1, CYP27C1, CYP2R1, CYP4Z1, CYTH3, CYTL1, DAPK2, DAZAP1, DBNDD1, DBP, DCAF1, DCAF13, DCAF15, DCAF17, DCAF7, DCAF8, DCK, DCP2, DCPS, DCTD, DCTN1, DCTN4, DCUN1D4, DDA1, DDB1, DDX17, DDX20, DDX27, DDX43, DDX47, DDX49, DDX5, DDX51, DDX6, DEAF1, DECR2, DENND1B, DENND4A, DENND6A, DENND6B, DEPDC1B, DEPDC5, DEPP1, DERA, DES, DESI2, DFFA, DGCR6, DGCR8, DGKD, DGKZ, DGLUCY, DHCR7, DHFR, DHRS11, DHRS7C, DHRS9, DHX34, DHX35, DIABLO, DIMT1, DIPK2A, DIS3L, DLAT, DMAC2, DMAP1, DMRTA1, DNAJB14, DNAJC16, DNAJC24, DNAJC28, DNAJC30, DNAJC4, DNAJC6, DNASE1, DNM2, DNMBP, DPH7, DPP4, DPP6, DPP7, DPP8, DPP9, DPT, DPY19L1, DPYD, DPYSL2, DRAP1, DSC1, DTL, DTWD2, DTX1, DUOX1, DUS1L, DUSP10, DUSP26, DUSP6, DVL1, DVL3, DYM, DYNC1I2, DYRK1B, DZANK1, E2F7, E2F8, ECH1, EDEM1, EDF1, EDN3, EEF1A2, EEFSEC, EFR3A, EFR3B, EGFL7, EGFL8, EGLN2, EGLN3, EHBP1, EHMT2, EIF2S1, EIF4E, EIF4E3, EIF4G1, EIF5A2, ELF1, ELK4, ELMO2, ELMOD3, ELOVL2, ELOVL6, EMC10, EML1, EML2, EML3, EMSY, ENHO, ENKUR, ENO3, ENOSF1, ENPP5, ENTPD4, ENTPD7, ENTR1, ENTREP1, ENTREP3, ENY2, EP400, EPHA4, EPHA5, EPHB6, EPM2A, EPM2AIP1, EPN1, EPS15, ERBB4, ERBIN, ERCC6, ERLIN2, ERRFI1, ERVK3-1, ESCO2, ESRRA, ESS2, ETAA1, ETNK1, ETNK2, ETV3, EVI5L, EVL, EXOC4, EXOC5, EXOC6, EXOC6B, EXOSC7, EXT2, EYA3, F5, FAAH, FAAP20, FAM114A2, FAM120B, FAM135A, FAM13B, FAM169A, FAM171A2, FAM174C, FAM193B, FAM217B, FAM219B, FAM228A, FAM229A, FAM234A, FAM240C, FAM32A, FAM91A1, FANCL, FAR1, FAR2, FASN, FAT3, FAXC, FBF1, FBH1, FBLIM1, FBP2, FBRS, FBRSL1, FBXL15, FBXL18, FBXL19, FBXL4, FBXO10, FBXO3, FBXO30, FBXO34, FBXO40, FBXO42, FBXO45, FBXW11, FBXW5, FBXW7, FCHSD2, FEM1B, FEM1C, FERRY3, FGF1, FGF10, FGFR2, FGGY, FIP1L1, FIRRM, FITM1, FKBP2, FKBP5, FLII, FLRT3, FLT3LG, FLVCR1, FLVCR2, FLYWCH1, FLYWCH2, FMO2, FNBP1, FOSB, FOXD1, FOXD2, FOXK1, FOXN2, FOXO3B, FRS2, FRYL, FSD2, FSIP1, FUS, FYCO1, FYTTD1, FZD6, FZD7, G2E3, G3BP1, GAA, GAB2, GAK, GALNS, GALNT14, GALNT2, GALNT7, GAMT, GAN, GAPVD1, GAS2L1, GATAD2A, GATD1, GCNT4, GDAP2, GDPD5, GFI1, GFRA3, GGA1, GHDC, GID8, GIGYF1, GINS2, GINS3, GIPC3, GJD3, GLB1L, GLCCI1, GLI4, GLIPR2, GLIS2, GLTP, GLYCTK, GMFB, GMPR2, GMPS, GNA13, GNA14, GNB4, GNG2, GNG7, GNPTG, GOLGA4, GOLGA6L9, GOLGA7, GOLGA7B, GOLGA8B, GOLPH3L, GON4L, GORASP1, GOSR1, GOSR2, GPAA1, GPATCH2L, GPLD1, GPN2, GPR12, GPR15, GPR153, GPR27, GPR68, GPRIN1, GPS1, GRAMD4, GRB14, GRIN2A, GRIN3A, GRK3, GSE1, GSG1, GSKIP, GSTK1, GSTZ1, GTF2A1, GTF2E1, GTF2F1, GTF3C4, GTF3C5, GTSE1, GULP1, GYS1, H1-4, H1-5, H2AC20, H2AC21, H2AC6, H2BC10, H2BC11, H2BC15, H2BC17, H2BC18, H2BC21, H2BC4, H2BC5, H2BC9, H3C2, H4C13, H4C14, H4C16, H4C3, H4C8, HACD2, HAL, HAS2, HAUS2, HAUS5, HBG2, HCFC2, HCN1, HCN3, HDAC5, HDGFL2, HECTD1, HECTD3, HEMGN, HENMT1, HERC3, HES1, HES4, HHATL, HHEX, HIGD2A, HIPK3, HIVEP3, HJV, HLA-G, HMBOX1, HMG20A, HMG20B, HMGCLL1, HMGCR, HMGN3, HMMR, HNRNPA1L3, HNRNPF, HNRNPH1, HOOK2, HOOK3, HOXA11, HOXB8, HPS3, HPS6, HR, HS6ST3, HSD17B1, HSF1, HSPA12B, HSPA4L, HSPBP1, HVCN1, HYI, HYLS1, HYPK, IARS2, IBA57, IBTK, ICA1L, IDE, IDH3B, IDI2, IDNK, IDUA, IER5, IFT56, IFT88, IGFBP3, IGFBP6, IKZF5, IL10RA, IL27RA, IL5RA, IL6, ILF3, ILRUN, IMPA2, INF2, INIP, INO80D, INO80E, INPP4B, INPPL1, INTS1, INTS11, INTS14, INTS2, INTS4, INTS6, IP6K3, IPO11, IPO8, IQCC, IQSEC1, IREB2, IRF2, IRF2BP2, IRF3, IRF4, IRF7, IRS1, IRS2, IRX2, ISCU, ISOC2, ITCH, ITGA4, ITGA5, ITGB6, ITPA, ITPK1, ITPKC, ITSN1, IWS1, JAG2, JAK2, JMJD7-PLA2G4B, JMJD8, JOSD2, JPH1, JPH2, JUND, KANK1, KANK3, KANK4, KANSL1L, KAT2A, KAT7, KAT8, KATNAL1, KBTBD12, KBTBD6, KCNA2, KCNA4, KCNA7, KCNC3, KCND3, KCNIP3, KCNJ16, KCNK2, KDM4C, KDM5A, KDM8, KHSRP, KIAA0513, KIF18B, KIF19, KIF1C, KIF26B, KIF2A, KIF3B, KIF5B, KIFAP3, KIFBP, KIFC1, KIFC2, KIRREL1, KLC4, KLF13, KLF14, KLF2, KLF9, KLHDC1, KLHL11, KLHL17, KLHL28, KLHL29, KLHL30, KLHL38, KLHL40, KLHL41, KLHL42, KLHL8, KLHL9, KLKB1, KLRC4, KLRD1, KMT2B, KPNA1, KPNA2, KPNA4, KTN1, KXD1, L3MBTL3, LAIR1, LAMB3, LAMTOR5, LARP1, LARP1B, LARP4, LARS1, LATS1, LCMT2, LCN10, LDAF1, LDB3, LEMD2, LHFPL6, LIAS, LIFR, LIMA1, LIME1, LIN54, LIN7A, LLGL2, LMBR1, LMF2, LMNB2, LMO7, LMOD2, LMOD3, LOC102724200, LOC112694756, LOC122513141, LOC127814297, LOC728392, LOC728743, LONP1, LONRF2, LPCAT2, LPGAT1, LRBA, LRCH3, LRFN1, LRIG1, LRP1B, LRRC14, LRRC14B, LRRC20, LRRC36, LRRC37A, LRRC37A2, LRRC45, LRRC61, LRRC69, LRRC8B, LRRCC1, LRRK2, LRRN4CL, LRRTM4, LSM14B, LTB4R2, LUC7L, LVRN, LY6G5B, LYN, LYRM7, LYSMD3, MAB21L3, MACROH2A2, MAD2L1, MADCAM1, MAEA, MAGEF1, MAK16, MALRD1, MAMDC4, MAN1A2, MAN2B2, MAP2K2, MAP2K4, MAP2K7, MAP3K10, MAP3K11, MAP7D1, MAPK1, MAPK4, MAPK8, MAPK8IP2, MAPK9, MARCHF6, MARCKS, MARK4, MARS2, MARVELD2, MAT2A, MATCAP1, MATCAP2, MAVS, MB, MBD3, MBNL1, MC1R, MCCC1, MCMBP, MCRIP2, MCRS1, MDC1, MDH2, MDM4, ME2, MEAF6, MECR, MED13, MED15, MED17, MED21, MED23, MED25, MED26, MED29, MEDAG, MEGF6, MEN1, MESP1, METTL15, METTL18, METTL25, METTL2B, MEX3C, MFAP3, MFNG, MFSD12, MFSD2A, MFSD8, MGA, MGAT4A, MGAT4C, MGAT5, MIA2, MIB1, MIB2, MICALL1, MICOS13, MICU2, MIER1, MIER3, MIGA1, MIIP, MINDY1, MINK1, MIOS, MKLN1, MLC1, MLH3, MLIP, MLLT1, MLLT10, MLLT3, MLLT6, MLST8, MLXIP, MMACHC, MMP24OS, MMP8, MMS22L, MNT, MOB1A, MOCOS, MOCS3, MOGS, MORC3, MORF4L1, MORN3, MORN4, MPHOSPH10, MPHOSPH8, MPRIP, MPV17, MPZL2, MRC2, MRE11, MRI1, MRLN, MRO, MROH1, MROH6, MRPL12, MRPL16, MRPL38, MRPL41, MRPL55, MRPL58, MRPS11, MRPS12, MRPS5, MRPS9, MRTFB, MRTO4, MSANTD3, MSANTD7, MSH6, MSL2, MT1A, MT1X, MTA1, MTAP, MTF2, MTG2, MTHFD2, MTHFD2L, MTIF2, MTMR9, MTTP, MVB12A, MVD, MVK, MYADML2, MYBPC1, MYBPC2, MYCN, MYF6, MYH2, MYH6, MYH7, MYL1, MYL11, MYL2, MYLK2, MYO18B, MYO9A, MYO9B, MYOD1, MYOG, MYOM1, MYOM3, MYOZ1, MYPN, MYPOP, MYSM1, MZF1, NAA16, NAA25, NAA80, NACC1, NAGLU, NALF1, NAPG, NARS2, NAT9, NATD1, NBAS, NBPF20, NCDN, NCKIPSD, NCLN, NCOA7, NCOR2, NCR1, NDNF, NDOR1, NDRG2, NDRG4, NDUFA10, NDUFA3, NDUFAF5, NDUFB7, NDUFC2, NDUFS7, NDUFV1, NEB, NECAB1, NEDD9, NEK7, NELFE, NEO1, NEURL1, NEURL2, NFATC2IP, NFATC3, NFIC, NFIL3, NFKBIB, NFKBIL1, NFKBIZ, NFS1, NHERF2, NHLH1, NIPSNAP1, NISCH, NKIRAS2, NLRP2, NMB, NMD3, NME3, NMNAT1, NMRAL1, NMRK2, NNT, NOA1, NOAZFP, NOC2L, NOC4L, NOL11, NOL12, NOP14, NOS1, NOTCH4, NOXA1, NPIPA1, NPY2R, NR1D1, NR3C1, NRAP, NRBP1, NREP, NRF1, NRSN2, NSMAF, NSMF, NUBP2, NUCB1, NUDT14, NUFIP2, NUP107, NUP153, NUP205, NUP35, NUP43, NUP54, NUP58, NUP62, NUPR1, NUTM2D, NXPE3, NXPH4, NXT1, OAT, OBSCN, OCA2, OGFOD2, OLFM4, OLFML3, OMA1, OPA3, OPRK1, OR2C3, OR4F17, ORMDL3, OSBPL11, OSR1, OTUD4, OXLD1, PA2G4, PABPC4L, PACC1, PACS1, PACS2, PAFAH1B1, PAFAH1B2, PALM2AKAP2, PALS2, PAM16, PANK1, PANK3, PARD6B, PARG, PARP10, PARP3, PARP6, PATJ, PAX1, PAXX, PBLD, PBX2, PC, PCBD2, PCBP3, PCDH18, PCDH7, PCDHB6, PCDHGA11, PCED1A, PCID2, PCIF1, PCMT1, PCMTD1, PCNP, PCNX3, PCYT2, PDCL3, PDE4B, PDE7A, PDE8B, PDF, PDGFD, PDHX, PDIA6, PDIK1L, PDK1, PDLIM2, PDP1, PDRG1, PDS5B, PDZD2, PDZRN4, PEBP4, PEDS1, PELP1, PEMT, PER1, PERM1, PERP, PET100, PEX10, PEX11B, PEX12, PEX16, PEX26, PFKFB3, PFKFB4, PGAP3, PGGHG, PGGT1B, PGLS, PHACTR4, PHC3, PHF1, PHF14, PHF20, PHF23, PHLPP2, PHOSPHO2, PHPT1, PHYHIP, PIAS1, PIAS2, PIAS3, PIDD1, PIEZO1, PIGN, PIGO, PIGQ, PIGS, PIK3C3, PIK3IP1, PIK3R1, PIK3R2, PIK3R4, PILRB, PIN1, PITPNB, PKD1, PKD2, PKP2, PLA2G4A, PLA2G6, PLAAT1, PLBD2, PLCB3, PLCXD2, PLEKHA1, PLEKHA3, PLEKHF1, PLEKHF2, PLEKHG5, PLEKHM2, PLIN3, PLIN4, PLIN5, PLPBP, PLPP1, PLPPR2, PLSCR3, PMAIP1, PMEPA1, PMS1, PNKP, PNPLA2, PNPLA6, PNRC2, POLD4, POLE3, POLG, POLI, POLK, POLQ, POLR1B, POLR1G, POLR2E, POLR2J, POLR2L, POLRMT, POMC, POMK, POP1, POP5, PPARD, PPARGC1A, PPAT, PPBP, PPDPF, PPEF2, PPIL2, PPIL6, PPM1B, PPM1D, PPM1G, PPP1CB, PPP1CC, PPP1R10, PPP1R12C, PPP1R15B, PPP1R16B, PPP1R1C, PPP1R27, PPP1R37, PPP1R3A, PPP1R3C, PPP1R3G, PPP2CA, PPP2R2C, PPP2R5A, PPP3CA, PPP3CC, PPP4R1, PPP4R2, PPP6R1, PPP6R2, PPP6R3, PPWD1, PRAG1, PRCP, PRDM5, PRDX3, PRELID2, PREX1, PRICKLE1, PRKAA1, PRKAB2, PRKACB, PRKCSH, PRKG1, PRKRIP1, PROK1, PRPF18, PRPF31, PRR12, PRR14, PRR22, PRRC2A, PRRG4, PRRT4, PRUNE1, PRX, PSAT1, PSKH1, PSMC4, PSMC6, PSMD2, PSMD8, PSMD9, PSRC1, PSTPIP2, PTAR1, PTBP1, PTCD3, PTGDS, PTGER4, PTGES2, PTH1R, PTK2, PTMA, PTOV1, PTP4A3, PTPN18, PTPRS, PTRH1, PUM2, PUS1, PWWP2A, PWWP3A, PXMP4, PXYLP1, PYGO1, QKI, QPCTL, QPRT, QTRT1, QTRT2, R3HCC1, RAB10, RAB11B, RAB11FIP4, RAB14, RAB24, RAB8B, RABEP2, RABGAP1, RABGAP1L, RABGGTA, RABIF, RABL6, RAI1, RALGAPB, RALGPS2, RANBP17, RANBP3, RAP1A, RAP1B, RAPGEF1, RAPGEF6, RAPSN, RARS1, RASA2, RASA3, RASGEF1A, RASSF1, RASSF4, RASSF7, RAVER1, RBBP4, RBCK1, RBFA, RBFOX1, RBM12, RBM12B, RBM14, RBM14-RBM4, RBM15, RBM23, RBM24, RBM39, RBM42, RBM43, RBM48, RBM7, RBMXL1, RBPJ, RC3H1, RC3H2, RDH13, RECQL5, REEP3, REEP6, RELL1, REPIN1, REPS1, REST, RET, RETN, REX1BD, REXO1, REXO2, RFWD3, RFX1, RFX3, RGL2, RGPD5, RGS18, RGS20, RGS3, RGS7BP, RHBDD2, RHOT2, RHPN1, RIC8B, RICTOR, RIMBP3C, RIMS4, RING1, RINL, RIPOR2, RIT1, RLN1, RMDN3, RMI1, RMP64, RNF111, RNF115, RNF125, RNF126, RNF138, RNF157, RNF167, RNF170, RNF180, RNF19A, RNF2, RNF220, RNF24, RNF25, RNF38, RNF44, RNF6, RNH1, RNPEPL1, ROGDI, ROPN1L, RPAIN, RPH3A, RPL22L1, RPL23A, RPL37, RPL37A, RPL3L, RPL7L1, RPS19BP1, RPS6KA5, RPS6KB1, RPS6KL1, RPUSD1, RPUSD3, RRP9, RSBN1, RSPH3, RSPO3, RSRC1, RTN4, RTTN, RUFY2, RXRB, RYR1, RYR3, S100A10, S100PBP, SACM1L, SAMD1, SAMD10, SAMD11, SAMD3, SAMD4B, SAMD5, SAMHD1, SAP18, SAR1B, SARS2, SART1, SBF1, SCAF1, SCAI, SCAMP3, SCAMP4, SCLT1, SCN11A, SCN4A, SCNN1D, SCO1, SCRIB, SCUBE1, SCYL1, SCYL3, SDCCAG8, SDE2, SDHAF1, SDR39U1, SEC11A, SEC23A, SEC24D, SEC31A, SEL1L2, SEL1L3, SELE, SELENOO, SEMA3B, SEMA3G, SEMA4D, SENP1, SENP2, SENP5, SERF1A, SERPINA3, SERPINB10, SERPINB9, SERPINI1, SERTAD1, SERTAD3, SETBP1, SETD1A, SEZ6L2, SF3A1, SF3A2, SF3B2, SFMBT1, SFRP1, SFRP4, SFSWAP, SFT2D2, SGCB, SGCZ, SGPL1, SGSM2, SGTA, SH2B1, SH3GL1, SH3PXD2A, SH3RF2, SHANK3, SHC2, SHFL, SHISA2, SHISA7, SHOC2, SHQ1, SIAE, SIAH1, SIGLEC10, SIGLEC5, SIM1, SIM2, SIPA1, SIRT2, SIRT5, SIX4, SKAP1, SKI, SKIC2, SKIL, SLC10A7, SLC11A2, SLC14A1, SLC15A5, SLC16A1, SLC16A12, SLC16A4, SLC20A1, SLC22A17, SLC22A25, SLC23A3, SLC25A11, SLC25A16, SLC25A23, SLC25A28, SLC25A30, SLC25A42, SLC25A45, SLC25A48, SLC27A4, SLC29A2, SLC2A4RG, SLC2A5, SLC35A3, SLC35A4, SLC35B3, SLC35D1, SLC35E2B, SLC38A10, SLC38A2, SLC38A3, SLC38A9, SLC39A11, SLC39A6, SLC39A9, SLC44A1, SLC44A2, SLC45A1, SLC47A1, SLC4A2, SLC4A7, SLC50A1, SLC5A6, SLC75A1, SLC7A1, SLC7A10, SLC9B1, SLCO1C1, SLN, SLX9, SMAD2, SMAD5, SMARCA4, SMARCA5, SMARCD3, SMCO1, SMG1, SMIM13, SMNDC1, SMPD4, SMPDL3A, SMTNL1, SMU1, SMURF2, SMYD1, SNAI1, SNAI2, SNAP23, SND1, SNF8, SNPH, SNRNP40, SNRPD3, SNX13, SNX16, SNX22, SNX4, SNX7, SOCS6, SOS1, SOX9, SP3, SP7, SPART, SPAST, SPATA25, SPATA6, SPEG, SPHK2, SPINT1, SPMIP8, SPOCK2, SPPL2B, SPRYD3, SPSB1, SPSB3, SPX, SQLE, SRBD1, SRD5A2, SRSF3, SRSF6, SRSF7, SSBP2, SSR1, SSTR3, SSUH2, ST3GAL5, ST3GAL6, ST6GAL2, ST6GALNAC3, ST8SIA5, STAC, STAC3, STAG1, STAM, STAP1, STARD7, STK11, STK25, STK38L, STRIT1, STRN4, SUCLG1, SUCO, SUGP1, SULT1A1, SULT1A3, SULT1B1, SUPT20H, SUPT7L, SURF2, SURF6, SUSD3, SUV39H2, SV2A, SVIL, SYMPK, SYNGAP1, SYNJ1, SYNPO2L, SYPL2, TAB1, TADA1, TAF10, TAF1C, TAF5L, TAF6, TAFA5, TANGO6, TAOK2, TAPBPL, TAPT1, TARS2, TBC1D17, TBC1D19, TBC1D23, TBC1D24, TBC1D3G, TBC1D3L, TBC1D9, TBCCD1, TBL1XR1, TBL3, TBX1, TBX18, TCAP, TCEA1, TCF12, TCF20, TCF23, TCF3, TCIRG1, TCOF1, TCTA, TCTN2, TDG, TDRD3, TDRD7, TEAD4, TECR, TECRL, TEKTIP1, TELO2, TENT2, TENT4A, TENT4B, TENT5C, TEPSIN, TES, TESK1, TEX14, TEX2, TEX26, TFCP2L1, TFPT, TGFBR1, THADA, THAP1, THAP4, THAP8, THBS4, THEM4, THEM6, THEMIS2, THRA, THSD1, THTPA, TICAM1, TIMM29, TIMM44, TIMP2, TIMP4, TINAGL1, TIPARP, TJAP1, TLCD2, TLCD3A, TLCD4, TLE1, TLE2, TLE5, TLK2, TLL1, TLR10, TMED10, TMED2, TMEM120B, TMEM129, TMEM139, TMEM143, TMEM150B, TMEM170A, TMEM178A, TMEM222, TMEM229B, TMEM245, TMEM259, TMEM37, TMEM87A, TMEM97, TMIGD2, TMOD2, TMOD4, TMUB2, TNFRSF10D, TNFRSF21, TNFRSF25, TNFRSF4, TNKS, TNNC1, TNNC2, TNNI1, TNNI2, TNNT1, TNNT3, TNPO1, TNRC18, TOB1, TOGARAM2, TOMM40, TONSL, TOP2A, TP53BP2, TP53I13, TP53I3, TP53RK, TPCN1, TPST2, TRABD, TRAF3IP3, TRAF6, TRAK1, TRAPPC1, TRAPPC11, TRAPPC12, TRDN, TRIM13, TRIM23, TRIM3, TRIM33, TRIM35, TRIM36, TRIM41, TRIM45, TRIM54, TRIM55, TRIM56, TRIM72, TRIM8, TRIOBP, TRIP6, TRIQK, TRIR, TRMT1L, TRMT2A, TRMT44, TRMT5, TRMT61A, TRMT61B, TRPC4, TRPM6, TSLIG2, TSLIG3C, TSN, TSNARE1, TSPAN12, TSPAN18, TSPAN2, TSPO, TSPYL5, TSR1, TSTD2, TTC14, TTC39B, TTC4, TTLL4, TTN, TTPAL, TUBA8, TUBB4A, TUBG2, TUBGCP3, TUBGCP6, TUFM, TWIST1, TWSG1, TXLNA, TXNL4B, TXNRD1, TXNRD2, TYK2, TYSND1, U2AF1L4, U2AF2, UAP1, UBA7, UBALD1, UBALD2, UBAP2, UBASH3A, UBASH3B, UBE2G2, UBE2QL1, UBN2, UBR1, UBR7, UBTD1, UBTD2, UBXN7, UCKL1, UCP3, UGDH, ULK1, ULK3, ULK4, UNC119, UNC45B, UNC5B, UNC79, UNK, UNKL, UPK3BL1, URB2, USF2, USP13, USP19, USP20, USP21, USP24, USP3, USP37, USP38, USP6NL, USPL1, UTP11, UTP18, UTP23, UTP4, UXS1, VAC14, VAMP2, VAV3, VAX2, VCPIP1, VEPH1, VEZF1, VGLL2, VHL, VIT, VMAC, VPS13B, VPS16, VPS26C, VPS37B, VPS4A, VPS50, VPS9D1, VRK1, VSTM1, VSTM2L, WASHC1, WASL, WDR24, WDR3, WDR33, WDR36, WDR43, WDR47, WDR49, WDR55, WDR6, WDR7, WDR76, WDR81, WDR82, WDR89, WIPI2, WIZ, WNT16, WNT2B, WSB1, WSCD1, WWC1, WWTR1, XIRP1, XIRP2, XKR4, XKR6, XRN1, YAF2, YDJC, YJEFN3, YJU2, YJU2B, YPEL3, YRDC, YTHDC2, YTHDF3, YY1AP1, ZBED3, ZBED5, ZBTB11, ZBTB17, ZBTB21, ZBTB43, ZBTB44, ZBTB47, ZBTB7A, ZC3H12C, ZC3H3, ZC3H7B, ZCCHC3, ZCCHC7, ZCWPW1, ZDHHC17, ZDHHC8, ZFAND1, ZFAND4, ZFAT, ZFP30, ZFP36L1, ZFP36L2, ZFPM2, ZGPAT, ZIC1, ZIK1, ZKSCAN3, ZKSCAN4, ZKSCAN8, ZMAT5, ZMIZ2, ZMYM2, ZNF100, ZNF112, ZNF124, ZNF134, ZNF14, ZNF140, ZNF146, ZNF148, ZNF180, ZNF184, ZNF189, ZNF195, ZNF200, ZNF225, ZNF229, ZNF230, ZNF232, ZNF233, ZNF234, ZNF236, ZNF239, ZNF248, ZNF250, ZNF254, ZNF256, ZNF264, ZNF267, ZNF284, ZNF285, ZNF292, ZNF296, ZNF304, ZNF322, ZNF335, ZNF362, ZNF385A, ZNF394, ZNF398, ZNF407, ZNF410, ZNF414, ZNF416, ZNF420, ZNF428, ZNF430, ZNF436, ZNF444, ZNF446, ZNF45, ZNF451, ZNF460, ZNF461, ZNF468, ZNF469, ZNF484, ZNF490, ZNF501, ZNF512B, ZNF513, ZNF514, ZNF525, ZNF532, ZNF543, ZNF544, ZNF549, ZNF561, ZNF562, ZNF564, ZNF568, ZNF572, ZNF575, ZNF579, ZNF580, ZNF583, ZNF595, ZNF598, ZNF607, ZNF615, ZNF623, ZNF627, ZNF628, ZNF639, ZNF649, ZNF676, ZNF681, ZNF687, ZNF692, ZNF736, ZNF740, ZNF761, ZNF778, ZNF783, ZNF785, ZNF787, ZNF79, ZNF790, ZNF799, ZNF805, ZNF813, ZNF823, ZNF839, ZNF84, ZNF852, ZNF865, ZNF888, ZNF891, ZNF892, ZNF91, ZNF98, ZSWIM1, ZSWIM3, ZUP1

Column: 13073_2023_1169_MOESM3_ESM.xlsx-Table_S30-Unnamed_3
Genes (245): ABRA, ACSBG1, ADAMTS10, ADGRF4, ADNP, AGAP6, AGER, AMPD1, ANKRD18A, ANKRD22, ANKRD23, ANKRD30A, ANO9, AP3B1, ARG1, ARGLU1, ARHGDIG, ATG16L2, ATG9B, ATP2A1, ATP2C2, BAIAP2L2, BCHE, BET1, BICDL2, BMP3, BNIPL, BRF1, BRICD5, C1QTNF3, C1orf116, C8orf76, CAMK2B, CAPNS2, CAPRIN1, CCDC194, CCDC6, CCR6, CDH1, CDHR1, CECR2, CERS3, CHI3L2, CIAO1, CLDN15, CLEC4F, CMYA5, COBL, COL11A2, COL17A1, COL7A1, COLQ, COPA, CORO6, COX17, CRYBG2, CSAD, CSF3, CSRNP2, CXADR, CYREN, DCT, DDX43, DERL3, DLEC1, DMKN, DPH7, DPPA4, DSC1, DSP, ECHDC2, EDN3, EGFL7, EIF3D, ELMOD3, ELP4, ENKUR, ENTREP1, EPPK1, EPS8L1, ESRP1, EVPL, EXD3, FAM131A, FAXC, FBXO44, FGFR3, FHIP1A, FITM2, GABBR1, GATAD2B, GATD1, GDPD3, GIPR, GJB6, GOLGA8A, GOLGA8N, GPRIN3, GRB14, GREB1, GRIN2A, GSDMC, GTPBP2, GUCA1B, HMGXB4, HNRNPL, HOOK1, HSP90AB1, HSPB8, IER2, IL5RA, IL6, IPO5, ITGAE, JCHAIN, KARS1, KAT2A, KLC3, KLF5, KLF9, KLHDC7A, KLHL25, KLKB1, KRT1, KRT23, KRT31, KRT5, LAD1, LAT, LATS1, LCAT, LENG8, LOC102724971, LOC728392, LRIG1, LSMEM1, LUC7L, LUC7L3, LYPD3, MAPK8IP3, MBD5, METTL2B, MGAT4C, MIA2, MISP3, MORN1, MYBPC2, MYO15B, NBPF11, NCR3LG1, NEIL1, NOAZFP, NPIPA1, NPIPB12, NR4A1, NRG1, NUGGC, NXF1, OIT3, OR2C3, ORM1, PABPN1, PANX2, PCDHB5, PCDHB6, PCSK2, PDIA2, PER2, PF4V1, PGGHG, PGPEP1, PIDD1, PLA2G4E, PLA2G4F, PLCH2, PLEKHN1, PMS2, PNRC1, POLR3C, POU2F3, PPBP, PPP1R35, PRKRIP1, PROCA1, PTCH2, PTK6, PTX3, RASSF4, RDH5, RGS11, RHBDD3, SACK1B, SDHAF2, SEC24B, SEC31B, SELE, SERF1A, SEZ6L2, SFN, SFRP5, SGPP2, SHISA7, SIRAL1, SLC22A5, SLC26A6, SLC46A2, SLC47A1, SLC9A5, SPTBN5, SRRT, STX16, SULT1A4, TBX1, TCTA, TFAP2A, TFAP2E, THEM5, THPO, TIMMDC1, TMEM209, TMEM63C, TNFRSF10A, TNFRSF25, TNK2, TNKS, TNS4, TP63, TRDN, TRIM24, TRIM74, TRPV1, TTLL3, TUBB, UBE2G2, VAMP1, VARS1, VAX2, XIRP2, YJU2B, ZNF211, ZNF226, ZNF276, ZNF544, ZNF785, ZNF789

Column: 13073_2023_1169_MOESM3_ESM.xlsx-Table_S30-Unnamed_4
Genes (242): ABRA, ACSBG1, ADAMTS10, ADGRF4, ADNP, AGAP6, AGER, AMPD1, ANKRD18A, ANKRD22, ANKRD23, ANKRD30A, ANO9, AP3B1, AQP7B, ARG1, ARGLU1, ARHGDIG, ATG16L2, ATG9B, ATP2A1, ATP2C2, BAIAP2L2, BCHE, BET1, BICDL2, BMP3, BNIPL, BRF1, BRICD5, C1QTNF3, C1orf116, C8orf76, CAMK2B, CAPNS2, CAPRIN1, CCDC194, CCDC6, CCR6, CDH1, CDHR1, CECR2, CERS3, CHI3L2, CIAO1, CLDN15, CLEC4F, CMYA5, COBL, COL11A2, COL17A1, COL7A1, COLQ, COPA, CORO6, COX17, CRYBG2, CSAD, CSF3, CSRNP2, CXADR, CYREN, DCT, DDX43, DERL3, DLEC1, DMKN, DPH7, DPPA4, DSC1, DSP, ECHDC2, EDN3, EGFL7, EIF3D, ELMOD3, ELP4, ENKUR, ENTREP1, EPPK1, EPS8L1, ESRP1, EVPL, EXD3, FAM131A, FAXC, FBXO44, FGFR3, FHIP1A, FITM2, GABBR1, GATAD2B, GATD1, GDPD3, GIPR, GJB6, GOLGA8A, GOLGA8N, GPRIN3, GRB14, GREB1, GRIN2A, GSDMC, GTPBP2, GUCA1B, HMGXB4, HNRNPL, HOOK1, HSP90AB1, HSPB8, IER2, IL5RA, IL6, IPO5, ITGAE, JCHAIN, KARS1, KAT2A, KLC3, KLF5, KLF9, KLHDC7A, KLHL25, KLKB1, KRT1, KRT23, KRT31, KRT5, LAD1, LAT, LATS1, LCAT, LENG8, LOC728392, LRIG1, LSMEM1, LUC7L, LUC7L3, LYPD3, MAPK8IP3, MBD5, METTL2B, MGAT4C, MIA2, MISP3, MORN1, MYBPC2, MYO15B, NBPF11, NCR3LG1, NEIL1, NOAZFP, NPIPA1, NPIPB12, NR4A1, NRG1, NUGGC, NXF1, OIT3, OR2C3, ORM1, PABPN1, PANX2, PCDHB5, PCDHB6, PCSK2, PDIA2, PER2, PF4V1, PGGHG, PGPEP1, PIDD1, PLA2G4E, PLA2G4F, PLCH2, PLEKHN1, PNRC1, POLR3C, POU2F3, PPBP, PPP1R35, PRKRIP1, PROCA1, PTCH2, PTK6, PTX3, RASSF4, RDH5, RGS11, RHBDD3, SACK1B, SDHAF2, SEC24B, SEC31B, SELE, SERF1A, SEZ6L2, SFN, SFRP5, SGPP2, SHISA7, SIRAL1, SLC22A5, SLC26A6, SLC46A2, SLC47A1, SLC9A5, SPTBN5, SRRT, STX16, TBX1, TCTA, TFAP2A, TFAP2E, THEM5, THPO, TIMMDC1, TMEM209, TMEM63C, TNFRSF10A, TNFRSF25, TNK2, TNKS, TNS4, TP63, TRDN, TRIM24, TRPV1, TTLL3, TUBB, UBE2G2, VAMP1, VARS1, VAX2, XIRP2, YJU2B, ZNF211, ZNF226, ZNF276, ZNF544, ZNF785, ZNF789

Column: 13073_2023_1169_MOESM3_ESM.xlsx-Table_S31-Unnamed_3; 13073_2023_1169_MOESM3_ESM.xlsx-Table_S31-Unnamed_4
Genes (32): ATG14, AXIN1, BTN3A1, CCDC28A, CFAP298-TCP10L, DAGLA, FOXO6, HENMT1, IL12RB2, KRABD3, LIMK1, LRRK1, MLLT11, MYLK4, NIPSNAP1, NMRAL1, OLIG1, POGLUT3, PRKAG2, PSORS1C1, PWWP2B, RAB10, RPH3AL, SH2D1B, SLC12A4, SMO, TBC1D3, THPO, TNFSF12-TNFSF13, TRIP4, ULK2, ZNF430
